Paper: PMC10123531 (part 2 of 9)
Gene lists read by software from the paper's tables and supplementary files (Rummagene). Names were converted to human gene symbols, whatever the organism studied; row order is not kept.

Column: NIHMS1874945-supplement-Table_S3.xlsx-BCATPeaks_EnrichedinWT-Gene_Name
Caption: of peaks with TCF or SOX motifs. See also Figure S2, Tables S2 and **S3**
Genes (2111): PTP4A1, SNX25, POLR3B, CXCL12, GNG4, SLC7A2, HERPUD2, CUX1, ZNF583, ECE1, STEAP1B, MTIF3, ATRNL1, DLGAP1, CGGBP1, KCNK10, SLC2A1, KCNJ3, PTCHD4, PSMF1, ELF1, ABCG2, WDFY4, DOK5, C7orf33, LIMCH1, EPHA3, SPATA31C2, THAP2, SRARP, SNU13, MSR1, PDGFC, SLC22A13, TMPRSS5, SLC6A15, NMRK1, THRA, ZNF462, TMEM131, OLIG3, RPRM, ABRACL, GALNT7, XKR4, DCTD, SORCS1, RAG1, AFAP1L1, CLIP2, BMPR1B, SPATA6, CFAP69, MARCO, KDM1B, SLC37A3, ZC3H12C, MACROH2A2, RHPN2, DEPDC1, PHTF2, GPM6B, ZPLD1, AKNAD1, GABRG2, GNAZ, OR10AC1, KLHL3, IRX1, ECHDC1, CNGB3, SNX19, PRR5, LRRTM3, BNIP2, IFT81, ATP6V1G1, ACAA2, ODAD2, ATF7, RNF152, KY, PNN, KIF5C, CDCA7, LGSN, EYA4, GPATCH2L, SH2B3, MAP3K1, PSD3, SLC26A7, SMIM3, EHF, CCDC71L, AMOTL2, EXTL2, EPHA6, NR3C2, STAG1, CLXN, PDE8A, BFSP2, SOX17, PDE8B, CRISPLD1, PDLIM1, DMAC2, FAR2, ASCC1, DEPDC1B, TNFRSF11A, BAG3, FBXO8, SYT2, PRG4, GAB1, PXDNL, DUSP22, ZNF705A, RIOK2, KCNU1, RGS6, ZNF792, ABI3BP, NPTN, COP1, GLIS3, TMEM114, H1-7, PANK3, CDK8, CYYR1, ZNF784, DMTF1, SMAD5, XDH, AMOTL1, RSPO3, KLHDC10, PCSK5, GRIK4, ECRG4, CLEC19A, TMTC2, SPDEF, MDGA2, MMAA, CD226, CXorf51B, FNDC3A, CCDC170, LSR, GBA3, VGLL2, TMTC1, LGALS8, KIAA0319, TNFRSF21, DLG2, NKD1, PCDH19, ATP1A4, PWWP3B, B3GAT2, BANK1, P2RY1, MRAP, C10orf120, KCMF1, KLF8, FSCB, RNLS, ZNF280D, RBM24, NIBAN1, RPS29, RTTN, ADNP, DARS1, DYNC1LI2, CD300E, ATPSCKMT, CYP26A1, PARD3B, SERPINE2, TEAD1, CST7, BFSP1, JMY, SACS, CDC42EP4, OSBPL6, NREP, SLC25A12, ZNF385D, RNF133, DIP2C, GNA12, RRAGC, PHC2, LRGUK, PEX5, GPR82, SRBD1, TNFRSF9, C7, TSKU, SLC24A2, PITX2, CTNND2, PHLDA1, GPCPD1, DUSP6, PDE4DIP, ACKR3, ATP8A2, SLAMF1, SGCZ, KIF16B, CAMKMT, TEN1, PEMT, IDNK, BTRC, IFNAR2, HIVEP3, AMZ1, ARMH4, KLF4, GPR139, CSMD1, VGLL4, ADGRG2, LHCGR, SLC6A6, EIF4E, C4orf51, FZD1, MACIR, ACTRT1, PPP2R2C, ATXN7L3B, LDLRAD4, TRIM2, KCNH5, NIM1K, ANKRD11, NRXN3, PAFAH2, INHBA, AFF3, AJAP1, PPP2R5A, GLRB, GBX2, AP5M1, PAX9, COL10A1, DSCAM, FIGNL2, PKHD1L1, TVP23A, GRIN2A, FRMD1, OR6S1, LY86, ADAMTS9, ENPP2, NUAK1, APOLD1, IQCJ, CCK, EPB41L4A, DAXX, FRG1, ADAMTSL1, EFNB1, LGI2, ACTN1, MTMR2, PLPPR4, ZFP57, TALDO1, FAM228A, GUCY1A1, SH3KBP1, MRLN, GHRH, ATG4C, OXGR1, IHH, TXNDC5, B4GALT5, UGT2A2, RIMS1, CDH11, PLS3, HACE1, THSD7A, RGL4, RSL1D1, GOLGA1, ST8SIA2, TLE4, SLC16A7, GPHRB, IRX3, TLR5, AACS, ABCA9, MLLT10, PRR16, SOCS5, CREB1, AMOT, DMRTA1, ANO5, SEMA3D, ALOX5AP, PLXNC1, XPC, CACNB2, NXPH1, USP7, PHF21B, DOCK8, MSMB, ETNPPL, DENND2B, SYNDIG1, AOPEP, DCSTAMP, NFE2, LRRC4C, FBXL3, ADGRA3, DACH2, HTR1B, HSPA8, MLXIP, TRPS1, KCNK9, ATP8B2, ARHGEF4, MEGF10, PDILT, NAMPT, ANK3, MB21D2, PAPSS2, ARL4A, ZRANB3, IMPG2, KLF12, USP25, SLC22A1, DUSP10, EEA1, NUDT11, TARS1, TSLIG2, SLC7A14, LSM14A, BTN3A3, MYOG, SLC22A23, MTMR12, ADGRL4, NT5DC1, FAM3B, RFX6, SPTB, GMCL1, PPP2R5C, CMTM3, CBLB, PAX7, CEP164, CDC50B, SERPINA7, VWC2L, RAB11FIP2, TANGO6, FMN1, MRPL32, GYPA, ESM1, ENDOV, MAST4, TEX13C, PACRG, ZNF35, CDC14C, CACNA2D3, PRDM9, TENT5A, TYRO3, CARMIL1, TCP11L1, TESPA1, LAMP3, CLIC5, TRIB2, TRAF6, FBXO33, ROBO2, RCVRN, PBOV1, NBEA, SP4, FGFR2, DKK2, MXI1, POU3F4, CMTM8, CST6, SPATA24, LRATD2, TCEAL7, GYS2, ELOVL7, NOX4, ZDBF2, SETBP1, TMEM132B, STAP1, PDE5A, ABCA13, SLC22A16, TMEM167A, ANKRD55, INTU, ZSCAN12, MRPS18A, GPRIN3, NXT1, SLC35F3, REG3G, HS3ST4, TARS3, PPP1R3B, TOGARAM1, INHBB, GLCCI1, TCF7, CSNK1D, COL9A1, PSMD9, CRTAC1, ZBTB20, ZFHX3, TTC39B, ERCC4, FAIM2, MANEA, BMPER, TNFAIP8, PEX5L, CSF1, SST, OXR1, ELAPOR2, RXFP2, HIRA, CPED1, ZNF664, TLL1, KIAA0232, CSMD3, SV2B, FAM184A, TMEM45A, ABHD12B, TRAPPC9, FLNB, ALDH1B1, MCF2L2, SNTB2, CRABP1, ARSF, AKR1D1, MEIS2, CDKAL1, MUCL1, LIPG, PDE6C, EFHC2, CYP8B1, TOX2, STMN2, WFDC2, IL17D, SIX3, JMJD1C, SLC38A11, PARD3, MRM1, C18orf54, AGR3, CSTF2T, SHISA2, SLC12A1, TRIB1, DUT, ZNF804A, PPP1R3A, KCNN2, CCDC175, COL5A2, SLC28A3, ST8SIA4, SCG2, PLEKHG1, NFIB, SIX2, REST, SGCE, CPNE8, GRAMD2B, SERPINB3, PRDM1, PRKCQ, GRM3, BCL2L14, TBC1D14, IL36R, COL18A1, CDCA2, DOCK2, NRXN1, OR2AE1, KRTDAP, FOXI1, THOC2, SLC39A8, XPR1, BCAR3, CAVIN2, FAXC, TSPAN18, SNTG1, NLGN4Y, ADCY1, HMGB1, SLC7A8, CACNA1E, GAS2L1, GABRG1, SGMS1, TSPEAR, ZNF407, ATIC, TNS2, NRG1, NEUROD1, TRMU, OLFM1, EPS8, ZP4, SMYD2, CPO, RPL17, RFK, FOXJ3, PCGF5, GRAP2, CDX2, ENKUR, NAT2, HOMER3, VCX, CYBRD1, IGFBPL1, RAB27A, NPFFR2, B3GNT2, ANO1, SCAPER, VWF, TRAPPC6B, AHI1, QTRT2, ACADM, HSF2, ARHGEF28, MSRA, GALC, CD86, HTR1F, FOXP2, LMX1A, SMIM12, CFAP90, WDR11, HUS1B, SEC14L1, ADCY8, CACNG3, LARP4, KALRN, VANGL1, POU4F3, PBX4, FBXL4, ZNF148, BAK1, ADH6, GLDN, UBA5, TSC22D1, FAM13C, ACER3, BICC1, GALK2, RNF24, AIM2, SNX27, SLFN5, ABCD2, CRISPLD2, CERS6, AHCYL1, GABRB3, CLINT1, TNFAIP3, AADACL4, ARFGAP2, POMT1, FIGN, SMPD3, LRRC55, GLUD2, TMCC1, PTCH2, ZNF468, FAM50B, TNFSF13B, ANOS1, RGL1, SGPP2, SOCS7, CNTN5, ZSCAN20, FAM161A, TAFA2, ALPL, KCNAB1, ANXA5, F2RL2, MEI4, PPP2R5E, TTC29, AKAP13, GALNT10, GTF2I, MAGEB16, FTH1, FMNL2, TGIF2LX, TAF4B, BLTP3B, GFRA2, ITGA9, BRINP3, TOM1L1, RALYL, TBXAS1, PCDH15, PDHX, SFT2D1, INO80, PTGFR, ATXN7, ASB7, GRIA3, CHRM3, HRK, ELMO1, TRPM4, LMNTD1, PMAIP1, DOCK4, ATP6V1G3, TNNI3K, QPCT, SPOPL, GHITM, CST4, NAP1L3, RGS18, KLF5, APOA4, PDE4D, CHSY1, ATP8A1, TSPAN8, DLGAP4, TOPAZ1, FAM222A, NRGN, VPS37C, ANO6, MIXL1, MAP4K4, ANO10, GJA1, SLC35A3, SH3GL2, NR1H4, IGSF21, DNAJC1, OPRM1, AREG, YAP1, ADGRL2, PREP, KCNG1, EXOC6, PLXNA2, MAN1C1, EFCAB11, RBM33, PRRC1, NCOR2, CDH6, FIBIN, NRP1, ACTL7B, ADGRG6, HAPSTR1, BMP3, SLC35F4, PRLR, LARGE1, SCN5A, SSTR1, RSPO4, LCP2, SLC16A10, NKAIN2, TAS2R16, MTERF1, HDLBP, MYBPH, KCND3, ID3, SPMIP2, RALB, NEDD9, CLEC14A, CFAP54, AMD1, PLEKHA5, WARS2, FABP6, DHRS7B, SLC46A3, DPP10, TNNC1, PTPRG, FMOD, STXBP6, RUBCNL, CCT6B, GMPS, ITGB5, WNT8B, P4HA3, NPVF, TMEM132D, CBY2, CYP2R1, PSEN1, COCH, NPAS3, COG3, KCNMA1, ALCAM, ITPKB, MICU3, PRR32, CRB3, SLC47A1, ATG10, MIER3, SCN7A, SLC20A1, ROCK1, COMMD7, CCNH, RIC1, LRRC15, NFU1, AKAP19, EXT1, SYTL5, GTSF1, ABTB2, SMIM9, OR6F1, DTNB, GLI3, RABGAP1L, GAS6, GSAP, NRDE2, JARID2, PKD1L1, AMBN, FAT3, CCDC179, SIM1, MAP3K13, DUSP4, STN1, GRIK2, RRP15, DNMT3B, ALX1, AP1S2, GHR, CNTLN, C12orf43, BANF2, TTLL2, PLCL2, CTSK, GUF1, GRHL2, PIWIL1, ALG1L2, TBC1D16, DMRTA2, SERPINA1, GRM1, B4GALNT3, AVPR1A, APC, LIN28B, ACOXL, ITPRID1, BCHE, TXNDC16, ANKRD1, NGLY1, PRIMA1, MRPL1, PDLIM4, TANK, ACOT8, TSPAN5, MAP9, LAMC1, PCMTD2, NEK10, ATP12A, ATP8B1, EDDM3A, SPANXN1, ARHGEF11, CLIC4, NLGN1, SLC37A4, CYRIB, XXYLT1, SLC26A5, GAS1, PPP1R12A, ABHD4, MS4A4A, PXDN, IGSF10, CMKLR2, CTNNAL1, GNAI1, PCSK2, RFC3, GREB1L, INSR, NOTUM, IGLON5, EDIL3, ARHGAP22, CDH2, CDH10, VSNL1, OR51A2, SMIM23, TMPRSS15, PIWIL4, ETV7, RPS6KC1, STX2, C6orf89, USP3, MED17, MC4R, PMFBP1, TOMM7, SLIT2, CST2, SNRNP48, ATAD2B, KIF21A, CCDC196, SVIL, SMAP2, GC, MBP, MAP3K9, SPPL3, PET117, TRPM7, ISX, MANBA, HNF1B, S100Z, WNT3, RCBTB2, TMEM260, TMEM9, KLF6, CLRN1, SALL1, LIF, UTP14C, CAMTA1, CNTN3, TEK, WASHC3, ERICH1, MITF, CD99L2, COL4A6, CDH12, CTNNA2, FAM133B, CUEDC1, MYO7B, XPO1, GPRC6A, CYB5D2, OSTN, MTCL1, ATP6V1B1, ZNF568, TMPRSS11B, PODXL, VPS13A, KDR, KLHL29, VGLL3, ARHGAP32, PKP2, RANBP17, PPARGC1A, GDF10, LRFN5, NDUFAF5, ZBTB8B, KHDRBS3, TYMS, TRAK2, SPIN2B, VRK2, CARD6, SLC4A8, SHISA9, STK24, TMEM225, SHANK2, EBPL, RFFL, SAMD5, DUSP12, RASA3, PARVA, TIPE3, KLHL1, TBXT, NCOA2, PKM, HTR1A, MTRES1, NBPF1, SLMAP, TMEM242, JKAMP, ZBTB16, RAB40C, DDX18, JAKMIP3, SLC36A3, AMPH, LRRN3, WSCD2, PLEKHM3, MYZAP, LINGO2, ARL11, SH3RF1, C4orf33, PLCXD3, SLC14A2, CHSY3, RASGRP1, ANKRD7, EFHD2, GZMK, GFRA3, VWC2, ANGPTL3, CABP7, DCDC1, SORBS2, CDC42EP3, LEPROT, SATB2, DCAF8L1, NTRK3, CGNL1, NSMCE2, NUDT14, NOL4, CCR6, VSTM5, CTNNA1, MSANTD4, ACSM6, SMAD2, B3GALT1, KHDRBS2, IER3IP1, MAGEB5, STOX2, GPD2, DPP8, CTNNB1, RAPGEF5, CCPG1, ABRA, SMTNL1, TDRD15, CACHD1, HSFX1, COL6A6, RBBP6, BAHCC1, THAP5, AGTR1, BCAT1, PLS1, MMS19, NSG1, TENM3, MGA, CSNK1G1, SSUH2, VDAC1, KANK1, SGK1, DLG1, JPH1, KCNQ1, NARS2, CD34, HDAC9, RUNX1, SNAPIN, FSTL5, CERKL, SMARCA1, ARMC5, MDN1, GRK7, ADAMTS1, LMBRD1, HS3ST3A1, HESX1, LRMDA, ENTHD1, ETV5, MUC19, NKAIN3, BMP2K, CALN1, PCDH9, HTATIP2, NEBL, SLF1, ARSB, BTNL3, ITGA3, SYN3, DMRT1, CLTA, HAS2, ZSWIM6, TYRP1, LARS2, ZFP42, SLC1A1, PPP2R1B, SLITRK1, DTNBP1, NDUFS4, CNBD1, NEURL3, WWOX, THSD7B, TMEM87B, DAP, SCAMP1, LRRC36, SNX29, RASSF8, SLC6A4, RELN, CACUL1, SLC1A3, FBXW11, PROM1, CABLES1, VKORC1L1, UNC5C, RNF148, PLCB4, ITGAD, HAPLN1, ZNF737, PHF3, ABCC8, ATP6V1H, VCF2, SEMA3A, HS3ST5, DNAJA2, INPP5B, AASDH, CCDC190, RETNLB, TBC1D30, CILP2, EPHA2, NMUR2, TMEM135, HS3ST2, TOP1, ZMYND11, ECT2, UBAP2L, ZNF114, DIO2, GNPDA2, BET1, NFASC, ACO1, F13B, CFAP299, CD96, MEX3B, UGT2B4, MRPL21, MCTP2, GABARAPL1, TSHZ2, COL2A1, UGT2A3, SLC10A4, TRMT9B, ZFPM2, PRPS1L1, CHST1, PRDX6, ITIH5, KLHDC7A, YTHDC1, PNPLA1, JDP2, PTGR1, FAM240A, PSME3IP1, CARNMT1, SPMIP9, NFATC1, EPC2, WNT11, GIN1, CYRIA, VSTM2A, DST, SECTM1, HK2, PRPF40A, AUTS2, HHAT, DDX52, DMAC1, PIRT, PRKAB2, SENP7, HS6ST1, RTN1, KDM4C, SLC52A3, STAU1, IL15, RCN1, TPD52L3, PLD5, REP15, DPYD, CDIN1, DNAAF6, SHE, MAFB, DPEP2NB, PRKDC, SHISA3, TLE1, NPIPA7, RAD23B, NPSR1, TTLL11, PCNX2, OCSTAMP, NRG3, ELP3, STAT4, SASH1, MPPED2, CYB5R1, DLC1, TENM1, KRTAP19-7, TCTN3, CXXC4, NELL2, CSAD, ZNF76, TBKBP1, ANGPT2, SH3BP2, REV1, CBR4, ATP1A1, TMEM218, MSL3, SESTD1, DHRS7C, CLCN5, HCN4, OSR1, SPEF2, SLC6A5, PUM1, CLTB, RAB1A, BCL11A, ZCCHC3, SCRG1, MICAL2, ETV4, ZNF608, ZSCAN25, SPATA18, SLC39A10, XIRP2, THBS2, CFAP46, SLC46A2, SPOCK3, HILPDA, JADE1, DCAF1, BPIFB1, PTBP2, CLNK, OR52A5, CDH20, SH3RF3, IMPA1, ANGPT4, PTEN, CNTN1, CHD6, SMARCB1, MFGE8, RHOU, WDR6, CABCOCO1, CNR1, GPBP1, CDH18, RASEF, NMS, RBM19, HK1, CFAP47, NELL1, PNLIP, UNC50, CLMN, COL11A1, RPIA, ARL6IP6, PMPCB, CA5B, IPMK, NUP107, SAMHD1, PTPRK, ZNF385B, IKZF2, SOX14, PLEKHS1, ARHGEF16, CDKN2AIP, PRDM14, NODAL, ARHGEF26, MYRIP, SIL1, RFXANK, DNAJB12, SCAF8, PRIM2, COL6A5, BAMBI, HCN1, SPATS1, PIGM, LY96, RUSC2, MBL2, RANBP6, PMEPA1, ISOC1, ANKS1B, MAGEB18, CCDC125, COL9A2, ANGPT1, PLA2G5, ZFYVE16, ALPP, UBAP2, NMBR, INPP5D, BLZF1, ATL2, DDX47, COX4I2, HELB, DNAH14, ZNRF4, DGKK, BARHL2, PLAC1, SOX3, GJB3, MTUS2, SNX24, CRY2, CCDC18, NCKAP5, LRRCC1, GAREM2, HMGB3, CACNA1C, CRPPA, TUNAR, MTA2, PALM2AKAP2, FGD6, TRAF3IP2, ROBO1, PGRMC2, GPX2, GSS, ALG10B, SKIDA1, NT5C1B, TP53TG5, ST3GAL2, TLE3, COA7, TMEM143, STPG4, ORC3, CPEB2, SCNN1A, SIK2, SYNE1, KCNV1, ENPEP, HS6ST3, FAM110B, RBPJ, SLC6A20, TBL1XR1, SSR1, EHD3, TMEM17, EIF2B3, MED13, ZFP36L1, SLC5A12, PRKX, AK4, SHB, SULT1E1, SEH1L, SPRY2, HDDC2, WSCD1, KIF5A, CLSTN2, CCL2, CCDC93, ABR, LRRN1, ACVR2B, EBF2, AQP6, CCNY, MTNR1B, RBFOX1, NRIP1, GRIA1, IL20RB, KRTAP12-1, SDSL, SORBS1, NRN1, PYROXD1, SEC63, LRRC3B, KCNE1, LRRC30, PRELID2, OPALIN, FECH, FBN2, CENPL, SERPINB8, SLC12A2, PELI2, ADGRV1, YIPF5, TMEM108, DEGS2, WSB2, PPFIA4, RPA3, ANKFN1, GMEB1, OCIAD2, SYF2, LYN, MTHFD1L, RGMB, SOX10, SYTL4, AFP, INTS10, FKBP1A, SH2D6, SUGP2, COBL, MORF4L2, PDGFRA, ANK2, TPM1, NETO2, VN1R4, TMEM14A, ETAA1, VTCN1, GPAM, STT3B, GPR149, H3Y1, GPR6, ABCD3, RNASE3, TCF24, SLC15A1, ADO, FOXN3, ECPAS, MRPL15, BACE1, SMIM31, KIF26B, GABBR2, SRRM4, AGTR2, NOG, LIMD2, XCR1, IL31RA, KIFC3, CCSER2, INCENP, MGAM, AMELY, DAOA, FBRSL1, B3GALT5, PPARGC1B, SLC6A7, FEM1B, SLCO3A1, DAB1, FSHR, GATA3, ZNF845, KIFC1, FN1, VCAN, SLC6A17, TBX15, CSTF2, DEUP1, TSHZ3, CLVS2, JCAD, KIAA0040, CDK14, APOBEC3F, SLC13A3, CHRM2, CCDC182, GRIN2B, ROR2, RYR3, TMEM40, C1QTNF3, CHCHD3, IBTK, PRMT6, XIAP, EMID1, MRPS23, PDE3A, MAP4, SP8, FZD5, TSN, TFG, AGPAT3, MMP12, CCDC40, TMEM100, CLDN18, ZNF395, ARHGAP36, SSBP3, ZNF91, DSP, FRRS1, TOP2B, GAPVD1, CCBE1, SYBU, IGFBP7, NCAM1, SLC25A13, CNOT2, SORL1, GPM6A, ASAP2, SPOCK1, NCMAP, PCCA, BTAF1, DTNA, TSEN15, NKX6-1, SLC34A2, MPZL1, CCNE2, C10orf105, TMEM170B, CMTM6, SLC60A2, HTR1E, AMBRA1, SLC25A47, NTF3, INO80D, HIKESHI, LRAT, SERPINA5, SETMAR, TBC1D32, OTX1, ARID1B, NPHP4, THBD, SEZ6L, THADA, C1orf21, MANF, TMEM163, ZNRF3, HNF4G, LYZL2, DHX15, TENT5D, FAM204A, DDX11, BIRC6, HYDIN, DMD, MGAT5B, GDAP1L1, MBNL2, CRB1, OTOR, CWF19L2, COL15A1, LYPD6B, LPAR1, KCNH8, PDP1, DIRAS2, SAMD12, LRRC72, PSEN2, MYOF, ENTPD4, CARD11, INPP4A, PPP1R9A, SMYD3, CC2D2B, ZDHHC2, ADAMTS16, CNIH3, C13orf42, MAPK10, CUBN, RUVBL1, LRRTM4, ACTR2, CTSC, GPR26, SPRED2, EQTN, BMP7, EEF2KMT, STARD4, MAN1A2, UTY, LAMA1, RPS6KA3, ZMIZ1, PAQR5, PRDM2, ANKRD30A, ARHGAP42, SPRY1, TUT4, C4BPA, TLE2, CYP20A1, SPATA19, DGKB, ARAP2, ACVR2A, CCDC112, CD33, MAF, PARP6, ITGA6, MAP2K6, BARD1, ASB5, FMN2, STX17, PLPPR1, PLD6, CYP19A1, NUAK2, EYA2, CFAP20DC, ZNF708, FAM241A, SPAG17, ANO3, TFAP2B, PSMC1, IFI44L, C8B, NPBWR1, GCNT2, DNAH5, TEX13D, ADAMTS5, TP53BP2, DKC1, RGMA, COPG2, TMEFF1, NVL, SLC25A36, SND1, GDF1, MAP3K4, AQP9, SEMA6D, SLC8A1, IRAK1BP1, PTPRM, BPNT2, GATAD2B, ARFGEF2, CHI3L2, ZIC1, TMEM200B, CNNM1, RYR1, EIF4H, JAM2, RASGEF1B, RCE1, AXDND1, TFAM, EPHA7, EPHA4, NBAS, EOMES, CPM, PPFIA1, MACF1, IMMP1L, TCF3, LHFPL6, UBP1, ME2, STRN, NR2F2, HADHA, ELP4, PKIB, BCL9L, PLIN2, C21orf91, LRP2, RAB27B, PTPRD, GOT2, PTPRE, ZMAT4, CELF2, SLC25A31, SOHLH2, KIF4B, MDGA1, LYSMD4, PIEZO2, AXIN2, GNA14, RPUSD4, PRICKLE1, ATP8B4, TBL1Y, HPGDS, SLC24A4, PROZ, NDST4, PAFAH1B1, ARHGAP21, FRZB, TRDN, LRRC40, CTBP2, NRP2, SH3BP4, PRKD1, TFB1M, PTPRO, CYFIP1, RESF1, RCAN2, TAFA4, MINDY3, CDH8, CACNA1D, RCOR3, FNDC3B, GGTLC1, PBDC1, PIK3CG, RREB1, PABPC4L, STAC, PDCD6IP, RIOK1, PLB1, RALGAPA2, PDE3B, BRINP1, NCK2, CADM1, DEK, CPXCR1, NUP35, KIAA1549, ARB2A, SEMA4F, DACT1, CEP112, FEZ1, GSTO1, ABCA1, MAP3K14, ABCC4, SDK1, SMAD7, PLEKHG3, FHIT, NCOA6, BDKRB2, KLF7, PHACTR1, CD53, EFNA5, CABIN1, HRG, ARID5B, GHSR, EYA1, AP4E1, ADD3, MOBP, CADM2, MICAL1, ADIPOR2, APPL2, OPCML, CARTPT, COX7C, HSPH1, BTF3, SHTN1, DOP1A, KRTAP22-2, CHODL, KCNIP4, MCC, C17orf67, OR10D3, CXCR4, TNFSF11, RUFY3, MSANTD1, ZNF169, UCHL5, TEX29, PTGIS, GPR15, TMEM181, PRAG1, RASL10B, OTUD1, CCDC68, RGS3, DIRAS3, GABRB1, ZSCAN9, PAPSS1, ALDH1A1, HECTD1, ANXA2, SPATA31D1, CRHBP, PGAP1, NEDD4L, ALK, ADRA2C, FRMD4A, ZNF436, LUZP2, GPX8, HABP2, GTF2IRD1, ERO1A, BEND2, ANKRD45, BBS5, ADAM28, CYP4X1, ESRRG, CAND1, MAGEF1, INSM1, CIROZ, KPNB1, PRKCA, RPS6KA2, TLR4, ARFGAP3, GRIK3, PIK3C3, TNFRSF19, KAT2B, OR13H1, COPS7A, ENOX1, SMARCA2, TRABD2B, XRN1, APBB2, UQCRHL, TNFSF8, PIK3R6, MOCS1, ALDH1A3, COMMD2, GDNF, ELAVL4, NLRP2B, CDH7, COG1, CCND1, VLDLR, SULF1, SSTR4, SFMBT2, ROR1, ACCS, UGT8, ABTB3, RANBP3L, SLC7A5, SELENOT, FTO, RBMS1, TIAM1, MCHR1, PYM1, CBLN1, NUDT19, PPP2R2B, SEMA3E, KDM2B, C14orf132, NDUFAF7, SUCLG2, ADGRB3, ELL2, HHIP, ODF1, KCND2, MATCAP2, IGDCC4, PATJ, MALRD1, ATP13A5, C1QTNF6, CA12, TNFRSF8, RGS5, ITGB1, NDUFB4, THEM4, ETV1, SYT4, DSC3, SCAND3, TRIM45, OR6B3, SUN5, MAT2B, NRCAM, IRF2BP1, BICD1, RUNX2, CACNA2D1, RARB, HS3ST1, APOL3, GEM, WNT8A, TSPYL6, PCDH18, ACSS1, ATP5MC3, BTBD3, SUMF1, MAP3K3, OXTR, XPNPEP1, FAM171A1, TAB2, PHACTR2, SEL1L3, CCSER1, SFRP1, ARHGAP15, CHAF1B, SYNDIG1L, CHMP5, RBBP8NL, RNF8, FCSK, OR6M1, CXCL6, ASIC2, PAX2, ERMAP, TBX18, EPHA5, ESR1, POU5F2, TBX3, KIAA1217, KNOP1, CRHR1, SPATA16, DCLRE1C, FIGNL1, SEC13, ST8SIA1, IGSF11, DACT2, CCDC60, PMP2, APBA2, RD3, RAB28, FAM163A, PLA2G4A, PABIR1, PPM1H, RHBDD1, TCIM, MAGED1, CCDC141, GATB, SMPX, LAP3, DNAH9, DAPL1, OTX2, ADRA2A, SCGB1A1, PPP1R15B, JAZF1, SS18, NAA35, PDE10A, HP1BP3, RBMS3, NSMCE3, SMC3, ICE1, BNIP3, PALMD, CST5, RAB32, CSRNP3, CXCR2, FERMT2, SORBS3, MID1, DICER1, ZC3H6, PCARE, TNR, ANKRD46, EPSTI1, SPG7, EGLN3, NRAP, FGFR1, NPAP1, GLP1R, WDFY2, ARHGAP20, MPP7, ZIC3, SERPINI2, KIF6, USP24, LGI1, TMEM263, TWIST2, METTL4, CREB3L2, LIMS1, ARG1, WSB1, ANAPC10, TMEM132E, KCNK1, TSPYL5, SPMIP5, AGA, OVOL2, ARRDC3, QKI, MYLK3, CRYGB, COL21A1, SSX2IP, GARIN6
